Paper: PMC9525649
Gene lists read by software from the paper's tables and supplementary files (Rummagene). Names were converted to human gene symbols, whatever the organism studied; row order is not kept.

Column: 41398_2022_Article_2171.nxml--Unnamed_3; 41398_2022_2171_MOESM2_ESM.xlsx-Table_S1_Lead_SNPs_by_GWAS-Unnamed_6
Caption: Table **1**  ALCP-total Lead SNPs across ALCP-total, EXT, and ALCP-specific GWASsNearest GeneCADM2RNU6-887PKLBADH1BADH1CRP11-696N14.3SLC39A8DRD2
Genes (6): ADH1B ADH1C CADM2 DRD2 KLB SLC39A8

Column: 41398_2022_2171_MOESM2_ESM.xlsx-Table_S8_MAGMA_gene_analyses-Supplemental_Table_8_MAGAMA_Gene-based_Results; 41398_2022_2171_MOESM2_ESM.xlsx-Table_S8_MAGMA_gene_analyses-Unnamed_9
Caption: using GenomicSEM. A full list of the genetic correlations is available in Supplementary Table **2**  Supplmental tables
Genes (13): ADH1B AGBL2 C4orf17 CADM2 CELF1 FNBP4 KLB MTCH2 NUP160 PDE4B SLC39A13 SPI1 SYT14

Column: 41398_2022_2171_MOESM2_ESM.xlsx-TABLE_S10_HMAGMA-Supplemental_Table_10_H-MAGMA_Results; 41398_2022_2171_MOESM2_ESM.xlsx-TABLE_S10_HMAGMA-Unnamed_9
Caption: using GenomicSEM. A full list of the genetic correlations is available in Supplementary Table **2**  Supplmental tables
Genes (19): ADH1A ADH1B ADH1C ADH4 ADH6 C4orf17 CADM2 CELF1 DRD2 FAM180B FNBP4 MTCH2 NDUFS3 PTPMT1 RAP1GDS1 SLC39A13 SPI1 TSPAN5 WDR19
